Paper: PMC9807491 (part 2 of 2)
Gene lists read by software from the paper's tables and supplementary files (Rummagene). Names were converted to human gene symbols, whatever the organism studied; row order is not kept.

Column: 401_2022_2516_MOESM1_ESM.xlsx-Table_S4_GISTIC_del-Unnamed_34
Caption: Supplementary file1 (XLSX 5109 KB)
Genes (1941): GLMN, FCRL3, SZT2, LCE1F, CAP1, LYST, PPFIA4, CCT3, PRR9, MIIP, RUMY2, TTC24, UBE4B, PRKACB, CKS1B, FUCA1, ADAMTS4, NCF2, SH3BP5L, PPP1R15B, PADI4, LRRC38, CD1E, SLC27A3, TSEN15, PIK3R3, NR0B2, TDRKH, STXBP3, AGO3, C1QTNF12, TTC13, SOX13, COA6, SOAT1, H3C13, ICMT, ITPKB, TMEM59, RPL22, DCAF6, XCL2, RPL5, TNFRSF25, LCE6A, CCSAP, VCAM1, PBXIP1, CD53, DDAH1, HHAT, PLEKHO1, TMEM278, DNAJC11, LDLRAD2, GPR61, FPGT, ESPN, RAB13, ZFP69B, AJAP1, NEGR1, CITED4, SPTA1, GNG12, PIAS3, RTCA, KCND3, EIF3I, MRPL37, RHBDL2, RAVER2, TCEANC2, GNB1, AQP10, MICOS10, RAD54L, UQCRH, PODN, STUM, EVA1B, AMY2B, PABPC4, CAPN9, TEKT2, ZRANB2, TMEM240, TTC39A, HCN3, ZBTB40, SSR2, C1orf56, RNF19B, PRRX1, ATP1A1, PPP1R12B, DCAF8, CYP4A11, PRKAA2, KNCN, CSF3R, PDE4DIP, PGD, WRAP73, OR4F29, MR1, KCNK2, HPCAL4, ALG6, GPR157, XCL1, F11R, TNNT2, TIPE2, LEPROT, DVL1, FMO3, SMYD3, IVNS1ABP, ZP4, TSHB, PRDX6, HECTD3, AK5, PPT1, OR10X1, MIB2, DNAI4, FMOD, SPATA17, SLC71A1, PKP1, PRUNE1, WNT3A, PLA2G5, MASP2, CHI3L2, RBP7, LMNA, LEPR, SLC6A9, GOLT1A, CCDC181, LGR6, PRAMEF9, BEND5, DLGAP3, CC2D1B, IGSF8, LSM10, FLG, YARS1, PARK7, ZYG11B, MIA3, TSACC, NUAK2, EPRS1, BLZF1, KMO, OR2G2, PIGV, ACTN2, JUN, TAFA3, KLHL27, ZNF670, FCER1G, ITGA10, PRPF38A, PTPN7, RNF223, C1orf105, SPRR2D, THBS3, NTNG1, FAM177B, RSBN1, WDR77, ZBTB37, HCRTR1, E2F2, GPR25, PYCR2, GPATCH4, MYSM1, ANKRD35, ASB17, CFAP276, EXOC8, LYPLA2, LEFTY1, TRAF5, TOMM20, ADAM30, VAV3, IPO13, CD58, MLLT11, NECAP2, MANEAL, TENT5C, MNMIP1, AIDA, OR2T2, ATP1B1, SNX27, PRAMEF20, KDM4A, KLHL20, PPOX, GNAI3, DYNLT5, SCP2, CNIH4, FCRLA, TUFT1, GATAD2B, FLG2, SELENON, PCNX2, GPR88, JTB, GBP2, TTC22, STPG1, ASH1L, DHX9, PLOD1, HAPLN2, PLEKHN1, ARHGEF16, H3-4, ST6GALNAC5, EIF4G3, OR2T27, SEC22B, IGSF21, SORT1, SNAP47, THEMIS2, SZRD1, CCDC163, GPATCH2, GBA1, KIF14, FABP3, PIK3CD, CD48, F5, NT5C1A, PLPPR4, PROK1, PTGFRN, VAMP3, MRPL20, CFAP141, FAM163A, HSD3B1, EIF2D, TSLIG1, SASS6, LPGAT1, BRDT, TEDDM1, PRAMEF19, GABRD, MAST2, CNKSR1, SYT6, LRRC8C, SLAMF1, GSTM3, SPMIP3, LAMC2, NMNAT1, PRAMEF6, FAAH, ISG15, ANKRD65, PTP4A2, FCGR3A, L1TD1, TADA1, GPR137B, TRIM11, IFT25, DRC8, OR2T11, SNX7, GREM2, OR6P1, NAXE, SH3GLB1, TMEM35B, LMO4, KCTD3, FCRL1, MEGF6, HRNR, CELSR2, RAB42, LHX9, GPBP1L1, PPP1R8, VASH2, SYCP1, ADORA1, POLR3GL, SLC25A34, ZBTB8B, BATF3, SLFNL1, KLHDC7A, HSD17B7, DBT, SELL, SLC25A44, AIM2, KIAA2013, INTS3, GJB5, ADGRL4, AGMAT, RGS1, MACO1, IFI44L, YTHDF2, SWT1, PDZK1, RPS6KC1, FLVCR1, ERMAP, LRRC39, CFHR2, SHISAL2A, PRKAB2, RCC1, HSPA6, DNASE2B, INPP5B, YRDC, C8B, PADI1, TFAP2E, AKR7L, SPRR3, OR10R2, TMEM200B, C8A, SFPQ, NR5A2, LRP8, SRRM1, HSD3B2, ETV3, JAK1, LCE2C, SMYD2, CELF3, SYF2, ZNF124, HNRNPCL1, STIL, PTPRU, CCDC28B, PGLYRP3, PRDM16, ARID4B, LEFTY2, PHC2, MYBPHL, NOS1AP, RCC2, SMAP2, HORMAD1, OR2T5, CLIC4, OPRD1, CLSTN1, C1QB, TIE1, SELP, GFI1, GALNT2, CELA3B, NIPAL3, ST7L, TTLL7, TPRG1L, TAS1R3, WDR47, OR2T6, CRCT1, EGLN1, ITLN2, GSTM2, LIX1L, MTX1, KCNN3, B3GALT6, SLC22A15, DFFB, AGO1, RALGPS2, NGF, PRXL2B, MAGOH, AKR7A3, NEK7, TOR1AIP2, SETDB1, USF1, SYT11, HES4, SLC66A1, CD84, HES2, KIF2C, S1PR1, CASQ2, MYBPH, ZNF281, AADACL3, CCDC27, KISS1, VPS45, NSUN4, NDUFS5, DHCR24, FAM151A, TMEM81, SERBP1, TNR, RNF187, RGS16, ECM1, FMN2, METTL25B, BTBD19, ETNK2, IVL, OR2L8, WLS, SLC25A24, UBIAD1, CDK18, OR14A16, DISC1, ANGPTL7, SLAMF8, GJA8, CHRM3, UAP1, CDK11A, SRARP, ITGB3BP, PGM1, HP1BP3, KIAA0040, CNN3, FAM167B, GJA4, CTTNBP2NL, CYB561D1, RBM34, PRAMEF14, OR2T12, SNIP1, SRP9, OTUD3, AKIRIN1, THAP3, BCL10, HES5, ZNF692, CTBS, ARV1, INTS11, ZYG11A, PDE4B, SAMD13, NUP133, UCHL5, TNFSF18, PNRC2, NPPB, ISG20L2, PCP4L1, VAMP4, SYT14, CTNNBIP1, CFH, SLC16A1, TRMT13, TXLNA, LHX4, FCGR2A, IFNLR1, OR2T8, UCK2, DNAI3, SLC44A5, OR2W3, CHD5, SLC30A2, CLDN19, LCE3C, OR2B11, BNIPL, WARS2, EFCAB14, RAB3GAP2, LEMD1, ANKRD13C, FAM89A, SLC50A1, IER5, DIPK1A, SLC35D1, VPS13D, EFCAB7, BCAR3, ZBTB48, OR2M5, MRPS15, TNNI1, ZBTB7B, MFAP2, LMOD1, CD247, NHLH2, SESN2, LCE2B, ADGRL2, MTARC1, RGS7, CDC7, S100A4, SLC2A1, WDR26, C1orf122, OR2G3, ERO1B, ACADM, POU2F1, DCLRE1B, PFKFB2, FMO1, USP33, MTMR11, PTAFR, SDF4, CNR2, BMP8A, KCNA2, S100A12, MTF2, NFIA, TMEM61, KPLCE, GNG4, CACYBP, TEX35, INTS7, AADACL4, WDR64, TMOD4, PADI6, TMEM167B, CCNL2, CTPS1, FBXO42, CDC73, TTC34, S100A11, ZMYM4, ATP2B4, CSRP1, IFFO2, RBM8A, COL16A1, GPHRA, PPIAL4F, MXRA8, ATG4C, HEATR1, MOB3C, KLHL21, GBP4, HS2ST1, SLAMF6, TNFRSF18, SMPDL3B, EDARADD, TAF1A, MTOR, KCNJ9, CFHR4, PRCC, ANKRD34A, TMEM82, HPDL, RO60, INSL5, KLHL12, CDC14A, KANK4, BTBD8, DEDD, OVGP1, OSBPL9, FCGR2B, KHDC4, EXO5, MPZ, LIN28A, CYP2J2, RERE, RPS8, PLEKHA6, MTR, G0S2, BTF3L4, EPHX1, KCNT2, EPHA8, PTCH2, ACTA1, DISP1, SCYL3, SCAMP3, DR1, ACAP3, ZFP69, PTPRF, ABCA4, KLHDC9, WNT4, AK2, ST6GALNAC3, DPM3, TOR1AIP1, H2AC19, CYP4X1, RIMS3, CEP350, CD160, NDUFS2, S100A16, VHLL, LBR, GPATCH3, LENEP, FMO5, LGALS8, SERTAD4, CFHR3, IARS2, RGSL1, ASTN1, RABIF, FCMR, OR6K3, RPE65, PPIAL4A, UQCRHL, AP4B1, CR1L, VTCN1, CAPZA1, DSTYK, LCE3B, GUCA2B, IL22RA1, SKI, LRRC42, MARK1, AK4, PALMD, FRRS1, AGRN, SIPA1L2, PANK4, WASF2, SF3A3, PTPN22, BCL2L15, CA14, BOLA1, MORN1, AHCTF1, CASQ1, DPYD, PKLR, C1QA, PAQR6, PSMB4, CIROZ, URB2, ZNF648, IKBKE, ABL2, GPR52, RNF115, GJB3, PKN2, CD1D, AKR1A1, PGBD2, C1orf53, UBL4B, SPRR2E, MYCBP, HMGB4, COA7, NUDC, PLPPR5, OMA1, CALML6, RUMY1, ZC3H12A, ZDHHC18, PACC1, PLK3, SEMA6C, MTHFR, MAP1LC3C, WNT2B, CDC42SE1, CAMK2N1, ZNF496, EFNA3, HOOK1, FAM76A, KLF17, FAM131C, SELENBP1, OR1C1, HMGCL, OR2L3, ATP6V0B, PPIAL4C, CFAP107, DFFA, ATP8B2, MROH7, NPR1, OR2M2, TTC4, NTPCR, S100A3, CLCA1, FOXJ3, COPA, FBXO44, SLC2A5, CTSK, PEX10, KCNA10, ARHGAP30, SYT2, NOTCH2, TAS1R2, SYTL1, HTR1D, RRAGC, ATAD3B, CAPN8, RASAL2, OR4F5, DNAJC8, DIRAS3, OR2M7, NES, TSSK3, RAB29, SLC26A9, ALG14, COLGALT2, SYNC, SLC19A2, MUTYH, COP1, GRHL3, RER1, ECHDC2, TMEM51, APCS, SH2D5, GPHRB, SVBP, TNFRSF1B, S100A7, TRAPPC3, CHD1L, IL23R, FAF1, CMPK1, POU5F1B, CENPF, CATSPER4, RPF1, AMY2A, ATP1A2, OR4F3, LCE2D, ARHGAP29, C1QC, NR1I3, DPT, ATP5PB, RPS6KA1, DUSP12, FMO2, PAPPA2, PARP1, WDR3, YOD1, KDF1, ETV3L, MMP23B, DDOST, THEM5, CNTN2, KIRREL1, RAP1A, EXTL1, TOR3A, FBXO28, GLRX2, OR2T34, SUCO, ITLN1, PDIK1L, RIT1, DMAP1, GGPS1, QSOX1, ATPAF1, LRIG2, RPS27, TCHH, ACBD6, EVI5, IGSF3, TGFBR3, H3C14, PLA2G4A, PHACTR4, TSNAX, DDX59, IBA57, SSBP3, OR2M3, DCDC2B, PYHIN1, HAX1, SRSF10, C1orf87, HMCN1, ESRRG, GJA9, GCLM, PPIE, CREG1, ARMH1, CLCA4, GMEB1, MAP3K6, CSDE1, ANP32E, NME7, RIMKLA, KIF21B, NPPA, KIF1B, C2CD4D, DHDDS, TMEM183A, SLC45A3, PATJ, COL24A1, ZBED6, FNDC5, CA6, TMEM39B, RNF186, PGBD5, CR2, TSPAN2, LAPTM5, ARID1A, TPM3, GSTM4, ATP5IF1, SLC60A1, OR2T29, C1orf141, OR10J1, DISP3, RGS4, CR1, CHI3L1, PBX1, NUP210L, AUNIP, ZNF684, PPCS, SCNN1D, SLC39A1, PLEKHM2, PRAMEF4, TLR5, IL12RB2, TMEM54, S100A10, CCDC190, COL11A1, XKR8, USP48, IL20, PLA2G2E, BSND, C1orf198, DNAJB4, FCRLB, NOL9, CNST, MKNK1, HFM1, MFSD2A, SFN, DNALI1, NBPF10, PSMD4, CYB5R1, IQCC, PHF13, RSPO1, TNFRSF4, LRRC8B, RNF207, TXNIP, LIN9, GNL2, SPATA46, CEP104, NCMAP, NTMT2, SMCP, SPRR4, SLC45A1, PARS2, C1orf116, PRSS38, GLMP, PGLYRP4, NBPF14, MAPKAPK2, FCRL6, B4GALT3, IFI6, ELOVL1, ELOA, RUMY4, USP24, UTP11, ZNF697, CCDC18, SH3BGRL3, PIGM, THEM4, TLCD4-RWDD3, FUBP1, EYA3, RRP15, FGGY, ZNF691, LCE1A, RIIAD1, CZIB, THRAP3, S100PBP, S100A8, MRPS21, UBE2U, PPIAL4G, RPTN, CPLANE2, DDX20, PLA2G2F, BCAN, SPRTN, PRMT6, EPS15, EMC1, NBPF1, ODR4, BSDC1, TRIT1, BPNT1, ZSWIM5, DMRTB1, ZNF362, CIMAP3, LURAP1, CFHR5, CORT, DMRTA2, RPA2, LY9, BCAS2, GBP6, OR2T10, TMEM79, CERS2, CADM3, LDLRAD1, PRAMEF1, SLC35F3, TINAGL1, VWA1, NSL1, MCL1, ARHGEF11, IL19, AGL, CD46, CDCP2, PADI2, TNFRSF8, SPRR2B, OR10J5, GRIK3, TDRD5, DAB1, H6PD, ZNF678, SPRR1A, DPH2, RFX5, PUSL1, PEX14, LAX1, IL24, SGIP1, DENND2D, CACHD1, CCDC30, ADSS2, FHAD1, DNTTIP2, SPSB1, CDKN2C, AKR7A2, POGZ, LAMB3, SLC6A17, SPAG17, DCST2, TATDN3, CDC42, PAX7, SDE2, PRRC2C, MAN1A2, OPN3, DHRS3, MECR, ARTN, TXNDC12, ELF3, ARHGEF19, C1orf162, TNFRSF9, CTSE, NIBAN1, GBP7, ADGRB2, IGSF9, CHIA, CFAP144, IGFN1, TACSTD2, LCE3E, CD1B, MYCL, MAD2L2, EXTL2, OR6N2, MEF2D, ZSCAN20, TMCO1, RBBP4, RGS2, GUCA2A, MROH9, CGN, PDZK1IP1, TSTD1, SHCBP1L, GPR3, DENND2C, HMGN2, NHLH1, CASZ1, OR10T2, S100A2, KIF26B, TARS2, SLAMF9, CEP170, LCE4A, SMG5, CRNN, CRYBG2, PTGER3, RNPC3, OR14I1, C1orf174, PRAMEF13, FNDC7, NIT1, PLPP3, NPHS2, TRIM17, GPSM2, CD1C, ZMYM1, SDCCAG8, ACTRT2, RCOR3, MTF1, COL8A2, ENSA, CDA, S100A13, H2BC26, XPR1, GBP3, RNF2, CD34, FCRL5, DEGS1, NEK2, ZMYM6, EBNA1BP2, METTL18, FNDC10, INKA2, SLC25A33, PDPN, LCE3A, CLCNKA, NBPF11, PTGFR, PPP2R5A, TMEM125, OR10K2, OR6K2, HYI, FCGR3B, MPL, AMIGO1, MRPL55, SELENOF, CELA2A, STK40, MTFR1L, RAP1GAP, MACF1, PRAMEF22, C1orf94, C1orf35, FMO4, CFAP74, TAGLN2, ST3GAL3, ACOT7, DRAM2, RGL1, MYOC, B3GALT2, PSMB2, RPRD2, POLR3C, SPRR2F, H2AC18, MYOM3, REN, ANXA9, NUDT17, TEX38, SRSF4, HEYL, TPR, SLC30A1, MEX3A, SRGAP2, ATP13A2, PADI3, DTL, MMEL1, PLA2G2A, ATF3, RHBG, KIAA0319L, C1orf21, HPCA, BEST4, SPRR2G, ENTREP3, TNFSF4, C1orf146, GUK1, LAMTOR2, TOE1, POMGNT1, OR14C36, VN1R5, STX6, PRAMEF5, MCOLN3, AHDC1, EPHA10, PTGS2, LMX1A, ENO1, PMF1, PERM1, FCRL2, LRRC8D, RYR2, TMEM201, AKT3, PTBP2, PEX11B, PRAMEF17, BRINP3, ELAVL4, ZNF644, CROCC, KPNA6, TARDBP, KDM1A, OSCP1, PRKCZ, DDI2, RGS8, OLFML2B, UBXN10, SHE, TP73, UROD, LELP1, ATP6V1G3, MARCKSL1, CTH, RLF, LCE3D, RABGGTB, ECE1, C1orf74, TDRD10, MICOS10-NBL1, HTR6, TTF2, PFDN2, HAO2, FAAP20, FAM110D, CD5L, SRGAP2B, ANGPTL1, CAMTA1, RBMXL1, USP21, NAV1, DUSP23, PRG4, PEA15, MEAF6, IRF2BP2, ACOT11, NFYC, RAB25, DPH5, ZNF326, TBX19, PITHD1, KCNA3, BTG2, IL6R, ASPM, AGBL4, UBQLN4, EDN2, KCNAB2, CFAP126, OR2G6, IQGAP3, ALDH4A1, LCE1B, LRRN2, GPA33, YIPF1, LPAR3, HSPB7, OR6N1, KCNH1, SLC30A7, PPIAL4D, TNFAIP8L2-SCNM1, H2AC25, CEPT1, FNBP1L, TGFB2, UBE2T, MIXL1, BMP8B, CFAP57, ZNF593, CLCN6, PRAMEF10, NENF, PEF1, MED18, SLC44A3, EXOSC10, C1orf226, GABPB2, OTUD7B, ADAR, PRAMEF8, HIPK1, UHMK1, DARS2, PMVK, AMPD2, COG2, MSTO1, OR2L13, SLC35E2B, PRAMEF18, CAPZB, GIPC2, OR2C3, SH2D1B, OAZ3, LINGO4, MPZL1, ANGEL2, SLC9C2, H2BC18, GALE, POU3F1, CACNA1S, CASP9, OBSCN, NBPF4, LCE1D, TNNI3K, KLHL17, LRRC7, NECTIN4, ARPC5, PI4KB, OR4F16, PPM1J, CATSPERE, MUC1, RWDD3, FOXD2, RBM15, PRAMEF12, DUSP10, HES3, EFHD2, OR2T1, MIGA1, TAF5L, DRAXIN, ATAD3A, SPOCD1, LRIF1, KLHDC8A, OR13G1, LCE5A, RNASEL, H4C14, LAMC1, TMEM63A, NCDN, NASP, GOLPH3L, OLFM3, MRTO4, MAP10, C1orf185, HDGF, LCE1E, KHDRBS1, ODF2L, OPTC, MDM4, TAS1R1, FCN3, INSRR, FLAD1, SHC1, MMACHC, PAFAH2, AMY1B, MFN2, MCOLN2, GDAP2, HDAC1, SMG7, F13B, PER3, ZMYND12, NDC1, ALX3, TNN, ARNT, ADAMTSL4, CTSS, GCSAML, PEX19, SLC5A9, TLCD4, DEPDC1, EDEM3, MED8, UBXN11, PIGC, PSMA5, TYW3, SPRR1B, KPRP, LAMTOR5, MGST3, TRIM62, TMEM69, PEAR1, ARL8A, TMEM50A, BRINP2, TMEM52, LRRC52, FIRRM, ACP6, H3C15, FBXO2, HJV, CDC20, SAMD11, SFT2D2, RD3, NKAIN1, GJA5, GPX7, ZFYVE9, FDPS, GPN2, ZNF669, SLC1A7, SLC35A3, MAEL, KIAA1614, BGLAP, C1orf50, MSH4, NADK, EFNA4, NCSTN, SCMH1, COL9A2, LRRC40, YY1AP1, EPHB2, FBXO6, PAQR7, UBR4, SERPINC1, REG4, FCRL4, ACTL8, ADIPOR1, FCGR1A, EEIG2, TRNAU1AP, CRP, LTAP1, APOBEC4, C4BPB, PIK3C2B, DESI2, CLCNKB, CFAP45, H3-3A, GORAB, CYP4Z1, TSPAN1, AMPD1, PYGO2, RABGAP1L, TOMM40L, AHCYL1, RCSD1, TAF12, OR6K6, ATXN7L2, DCST1, RHCE, GSTM5, RSRP1, RNPEP, TM2D1, MPC2, RNF11, TRIM63, NLRP3, TARBP1, TBCE, ORC1, RPL11, MRPL9, C1orf54, MAGI3, ERICH3, DNAJC16, HENMT1, NBPF6, OR10Z1, NID1, RUSC1, BROX, SIKE1, SEC16B, RAB4A, PROX1, RCAN3, CFHR1, FHL3, PINK1, FCAMR, GPR37L1, OR10K1, CEP85, PLA2G2C, DDR2, DAP3, PLXNA2, CHIT1, ARF1, CD244, CRB1, SEMA4A, PMF1-BGLAP, PIP5K1A, F3, NPHP4, UBE2Q1, TFB2M, TMEM53, DNAJC6, CRTC2, KCNQ4, C1orf159, GLIS1, CIMAP2, PRELP, NBPF3, CCDC24, APH1A, S100A6, ANGPTL3, RGS5, KIF17, PHLDA3, LHX8, SLC2A7, C4BPA, PSRC1, ENAH, PRAMEF2, H2AC21, DYRK3, C1orf115, DMBX1, RGS13, MIER1, SUSD4, KYAT3, CYP4A22, CIART, PPIAL4E, TRIM45, SPRR2A, MAB21L3, GON4L, COQ8A, CCN1, RHD, RASSF5, NHSL3, AURKAIP1, ADCY10, CHML, FOXE3, PLA2G2D, TRNP1, RHEX, UTS2, ACKR1, MATN1, LCK, SNRPE, PPIH, HSD11B1, NBPF15, OR6F1, UTP25, ATF6, TBX15, FASLG, GNAT2, TRMT1L, RXRG, VSIG8, PHTF1, CLCC1, LYSMD1, CAMSAP2, ADAM15, RBBP5, DNAH14, OR2T35, ERRFI1, CDK11B, GLUL, S100A9, BCL9, CENPL, IRF6, ZNF695, TMEM9, HNRNPU, VWA5B1, ERI3, AXDND1, TRAF3IP3, CD52, H2AC20, S100A1, PIGR, RC3H1, ZBTB8A, MNDA, AIRIM, ZNF687, MUL1, AVPR1B, DIO1, TMCO4, MRPS14, H2BC21, LAD1, GSTM1, ATAD3C, ZNF672, SMIM12, UBE2J2, PM20D1, EXO1, TNFRSF14, AGO4, PRPF38B, UFC1, C1orf210, KDM5B, TMEM234, ABCB10, B4GALT2, PTPRC, TUT4, PUM1, MAN1C1, TMED5, SDHC, JMJD4, GTF2B, KAZN, PDC, LCE1C, TIPRL, OR6Y1, CTRC, NRAS, CPTP, HHIPL2, HSPG2, SDC3, VANGL2, CCDC17, CD164L2, S100A5, CD2, MAP7D1, EFNA1, SH2D2A, TMEM222, KRTCAP2, PRPF3, CRABP2, RHOC, NRDC, NBL1, CYB5R5, PSEN2, MINDY1, GPR161, COX20, FCGR2C, TCEA3, STX12, MTARC2, MRPL24, ZZZ3, NUCKS1, KIFAP3, CREB3L4, EPHA2, RXFP4, FPGT-TNNI3K, KTI12, OR11L1, ZBTB41, KCNC4, CLCA2, NMNAT2, KCNJ10, ZBTB17, S100A7A, AMY1A, ZC3H11A, CAMK1G, KCNK1, PRDM2, APOA2, OR2L2, PRDX1, LCE2A, FAM20B, METTL13, LZIC, NOC2L, SNRNP40, TRIM58, GNG5, STRIP1, ZMPSTE24, OXCT2, ELK4, ANKRD45, FBLIM1, OR2M4, BARHL2, LRRIQ3, CLK2, SRSF11, AGTRAP, GNPAT, SPATA21, FGR, IL10, MYOG, AKNAD1, LRRC41, ELAPOR1, AMY1C, FSAF1, ILF2, RNF220, ZNF436, SLC9A1, ASAP3, YBX1, SELE, LRRC71, FOXD3, SDHB, VPS72, ZNF683, SSX2IP, C1orf216, ALPL, TESK2, PRAMEF7, CAPN2, LYPLAL1, GBP5, SSU72, PHGDH, CELA3A, UBAP2L, IFI16, ALDH9A1, NFASC, SLC41A1, INAVA, EPB41, RPAP2, B3GALNT2, NBPF9, ILDR2, CSMD2, TAF13, CRYZ, NUF2, NEXN, SPATA6, TENT5B, TMCC2, NTRK1, SPEN, ADORA3, SV2A, FCER1A, IFI44, CENPS-CORT, RGS21, RGS18, ARHGEF2, OR2AK2, EPHX4, LDLRAP1, ATP1A4, EPS8L3, SLC16A4, GJC2, C1orf52, HMGCS2, RHOU, CSF1, USP1, FAM43B, TRIM33, OR2T33, CLSPN, CD1A, ZBTB18, H4C15, FH, CCDC185, ARHGEF10L, FAM78B, CHRNB2, SPATA45, GADD45A, CPT2, CNIH3, DOCK7, HLX, OR2T4, TIMM17A, HIVEP3, CELA2B, PLCH2, AGT, OR2T3, PRAMEF11, TMCO2, PLD5, ID3, SLAMF7, SNAPIN, GARIN4, SRM, TP53BP2, RAB3B, PLEKHG5, WDTC1, LRRC47, USH2A, P3H1, GBP1, CDC42BPA, FYB2, SHISA4, CD55, SYPL2, SERINC2, SLC30A10, POGK, ABCD3, ACBD3, STMN1, RUNX3, ADPRS, TRIM67, DENND1B, SCCPDH, EIF2B3, SCNM1, TTLL10, IPO9, ZCCHC17, DNM3, GPR153, S100A14, WNT9A, NVL, PTPN14, SF3B4, TRIM46, CACNA1E, SYDE2, NPL, TAL1, GJB4, CDCA8, ZNHIT6, CD101, LUZP1, ROR1, RORC, VANGL1, DYNLT4, PCSK9, HNRNPR, TCHHL1, MOV10, CHTOP, PIGK, PRAMEF15, OLFML3, CYP4B1, DENND4B
